Paper: PMC2176069
Gene lists read by software from the paper's tables and supplementary files (Rummagene). Names were converted to human gene symbols, whatever the organism studied; row order is not kept.

Column: 1471-2199-8-99.nxml--Gene_Symbol
Caption: used were designed using the software Primers Express™ and were obtained from Eurogentec (Table **3**)C3GATA3RCE1RAB8BWIF1CYFIP2NELL2GPR37KCNJ12HSP70ICAM1IL8IL6IκBαTRAF1HSPA6MCP1HLA-DRB1β2-microglobuline
Genes (61): PDK4 TAGLN SOCS3 PPP1R11 TRAF1 B3GALT2 PRRC2A AMIGO2 PKD1 FRRS1 CXCL3 HSPA1B NINJ1 ETS2 ADH1B DAZ2 TFF3 AP1G2 SGSH XYLT2 NR1D1 HSPA6 CCNE2 CCL2 ADAMTS5 AMPD3 DEPP1 HLA-DRB1 IL24 CLGN ICA1 CSPG4 ATF3 FOXD1 PIP5K1A HLA-DPA1 BAG3 RO60 HMOX1 SMARCA1 DNAJB9 BEX1 DUSP8 PTPRZ1 TNFAIP6 ARHGAP4 ABCA1 SMARCA2 HLA-DRA FUT4 RORA SOX4 MGAT4A MERTK LCN2 CXCR4 PER1 MLST8 PRELID3A FLRT3 ID2

Column: 1471-2199-8-99.nxml--Gene
Genes (17): GPR37 HSPA1A TRAF1 IL6 C3 NELL2 RAB8B CCL2 HLA-DRB1 WIF1 ICAM1 CXCL8 GATA3 HSPA6 KCNJ12 CYFIP2 RCE1
